Source: Rummagene, which extracts columns of genes from supplementary tables. Genes are given as human symbols even where the study used another organism, and not in the table's order.

Genes (954): AATF, ABCB10, ABHD16A, ACAD11, ACADS, ACAT2, ACLY, ACTA2, ACTR5, ACTR8, ADAM18, ADAMTS16, ADD1, AEN, AFDN, AGO1, AGO2, AGPS, AHR, AJUBA, AK2, AKAP10, AKAP3, AMOTL1, ANAPC13, ANAPC7, ANKRA2, ANKRD17, ANKRD49, ANLN, ANP32B, AP1B1, AP1G1, AP3B1, APEX2, ARAP3, ARF1, ARHGAP11A, ARHGAP11B, ARHGAP12, ARHGAP21, ARHGAP4, ARHGEF18, ARHGEF2, ARHGEF5, ARID1A, ARL14EP, ARRDC4, ASPM, ASXL2, ATF6, ATF7IP, ATG16L1, ATL3, ATM, ATP12A, ATP1A1, ATP2C1, ATP5MK, ATP6AP1, ATP6AP2, ATP6V0E1, ATPAF2, ATRIP, ATRN, ATXN2L, AUNIP, B3GAT3, B4GALT7, BACC1, BAD, BAK1, BBC3, BCKDHA, BCL2L13, BCLAF1, BCR, BEND2, BICDL1, BIVM, BMS1, BOLA2, BPTF, BRAP, BRD1, BRD2, BRMS1, BRPF1, BTAF1, BTBD9, BUB1, C11orf58, C11orf71, C14orf119, C19orf53, C1D, C21orf58, C6orf47, C6orf62, CAB39, CABIN1, CACHD1, CALU, CAP1, CAPG, CAPZA1, CATSPERE, CBLL1, CCDC12, CCDC137, CCDC6, CCDC77, CCNC, CCNE1, CCNK, CCNP, CCNQ, CCR6, CCS, CD22, CD8B, CD99L2, CDC26, CDC42EP5, CDK10, CDK2, CDK4, CENPF, CENPL, CENPO, CENPQ, CENPU, CEP128, CEP63, CERT1, CFC1B, CFDP1, CHAF1A, CHAMP1, CHCHD3, CHEK1, CHEK2, CHERP, CHRNA7, CHST15, CHTF18, CISD1, CLDN3, CLK3, CMC1, CMC2, CNKSR3, CNOT11, CNOT3, CNR1, COG5, COG6, COP1, COPE, COPS8, CORIN, CORO1A, CORO1B, CPNE1, CREBBP, CRLS1, CSDE1, CSK, CSNK1A1, CSNK2A1, CSPP1, CST1, CSTF2, CTDSPL2, CTIF, CTNNB1, CTNND1, CTXN1, CUL3, CWC25, CWC27, CYFIP2, CYLD, CYP51A1, CYREN, DBF4, DCAF4, DCLRE1B, DCP1A, DCP2, DCPS, DCUN1D1, DCUN1D3, DDA1, DDRGK1, DDX10, DDX31, DEDD, DEGS1, DENND5A, DET1, DGCR8, DHH, DHRS3, DHRSX, DHX35, DICER1, DIPK1B, DMRT3, DNAJC2, DNAJC3, DNASE1L1, DNMT1, DOCK1, DOCK2, DOT1L, DPF2, DPP9, DR1, DROSHA, DUSP11, DUSP12, DUSP22, DYNC1LI1, EAF1, EEIG1, EHBP1, EIF3F, EIF4A1, EIF4B, EIF4H, EIPR1, ELK3, ELMO3, ELOF1, ELOVL6, EMC1, EMD, ENY2, EPC1, ERC1, ERCC1, ESRP1, ESYT1, ESYT2, EVI5, EVX2, EXOC5, EXOSC1, EXT1, EYA3, FAF1, FAM107A, FAM216A, FAM222B, FAM3B, FAR1, FBXL14, FBXO28, FBXO42, FBXO8, FCGR1A, FDX1, FDXR, FECH, FERMT1, FGD1, FKBPL, FLII, FNBP4, FNIP1, FOXK1, FOXK2, FRMPD2, FUBP3, FUT7, FZR1, G0S2, G3BP2, GAL, GAPVD1, GART, GATA3, GDF7, GDI2, GET4, GFRA4, GGCT, GHITM, GLCE, GLYR1, GMEB1, GMPR2, GNA13, GNAI1, GNB1, GNE, GNG4, GNPNAT1, GOLGA7, GOLGA7B, GPALPP1, GPATCH8, GPBP1, GPHRA, GPHRB, GPI, GPR137, GPRIN2, GPX3, GRWD1, GTF2H2, GTF2H2C, GTF2I, GTF2IRD2, GTF2IRD2B, GTF3A, GTF3C2, GTF3C4, H1-4, H2AC4, H2AX, H2AZ1, H2BC21, HAUS8, HAX1, HCN2, HDAC7, HDAC8, HEATR3, HELLS, HES1, HEXIM1, HEXIM2, HGH1, HIBADH, HIF1AN, HIGD2A, HIKESHI, HIVEP1, HLA-DMA, HMBS, HMGCR, HMGCS1, HNRNPA2B1, HNRNPLL, HNRNPUL1, HOXC4, HRAS, HSPA13, HSPA14, HSPA4, HUS1, HUWE1, HYDIN, IBA57, IBTK, ICMT, IFT172, IFT22, IFT46, IFT52, IFT57, IFT88, IL18R1, ILF3, ILK, IMMT, ING1, ING5, INO80C, INPP4A, INPPL1, INTS10, INTS13, INTS14, INTS15, INTS6, IPO5, IPO7, IRX1, ISCA1, ISOC2, ISY1, ITGB3, JMJD1C, JPH3, KANSL1, KAT2A, KAT5, KAT6A, KAT6B, KAT7, KATNA1, KCTD10, KCTD3, KDM3A, KDM4A, KDM5A, KDM5C, KDSR, KIDINS220, KIF18B, KIF22, KIFAP3, KIFC1, KIRREL1, KLF5, KLHL5, KLLN, KMT2D, KPNA2, KRTCAP3, L3MBTL2, LAMC1, LCOR, LDB3, LEO1, LHFPL6, LIAS, LIMS1, LNP1, LNPEP, LRP6, LRRC28, LRRC40, LSM12, LSR, LTN1, LUZP1, LYPLA2, LYRM7, MAD2L1BP, MAGED2, MAGOHB, MANSC1, MAP3K7, MAP4K3, MAPRE1, MARCKS, MAU2, MAZ, MBD6, MBIP, MCM7, MCTS1, MDC1, MDM2, MDM4, MEAF6, MED12, MED13, MED13L, MED15, MED16, MED19, MED23, MED24, MED25, MESD, METTL15, METTL25B, MEX3A, MICOS10-NBL1, MICOS13, MID1IP1, MIEF1, MKI67, MLLT1, MLLT3, MMAB, MMUT, MNT, MON2, MOSPD2, MPHOSPH8, MRE11, MRGBP, MRRF, MSI1, MTCH2, MTF1, MTF2, MYH9, MYO9B, MYSM1, NAA15, NAA30, NABP2, NAE1, NAIP, NBPF14, NCF1, NCOA6, NCSTN, NDC1, NDE1, NDUFAF6, NDUFC1, NDUFS4, NDUFS8, NEDD8-MDP1, NEK2, NEMP1, NEUROD1, NF2, NFYB, NIPBL, NKRF, NONO, NOSIP, NOTCH2, NPDC1, NPLOC4, NPM1, NPY4R, NR2E3, NRBP1, NRF1, NSDHL, NSG1, NSMCE4A, NUDT15, NUDT22, NUFIP1, NUP188, NUTF2, NXT1, OCIAD1, OCLN, OGA, OGFR, OPRD1, ORC5, OXR1, PABIR1, PABPC4, PALB2, PAN2, PAN3, PAPPA, PARL, PARN, PATL1, PAXIP1, PCDHGA12, PCGF1, PCGF2, PCNX3, PCSK1N, PDIA4, PDLIM7, PDS5A, PDS5B, PDSS1, PDZK1, PEX7, PFDN1, PFDN4, PFDN5, PGPEP1, PHC1, PHF6, PHF8, PHYH, PICALM, PIGB, PIGL, PIGY, PIH1D1, PIMREG, PINK1, PIP4K2C, PKDCC, PKMYT1, PKNOX1, PLA2G7, PLCG1, PLEKHA5, PLEKHG2, PLEKHH2, PLOD3, PMAIP1, PMVK, PNKP, POC1A, POC1B, POLE3, POLE4, POLG, POLR1B, PORCN, PPFIBP1, PPIL1, PPM1F, PPM1G, PPME1, PPP1CB, PPP1R10, PPP1R16B, PPP2CA, PPP2R1A, PPP2R5C, PPP2R5E, PPP4R2, PPP6C, PPP6R3, PRAG1, PRAMEF12, PRC1, PRCP, PRKCI, PRKDC, PRMT7, PRPF40A, PRR14L, PSME3IP1, PSMG3, PSPC1, PSPH, PTBP1, PTBP3, PTK2, PTPN12, PTPN14, PTPN20, PTPRF, PTRHD1, PUM3, PURB, PYGO2, QTMAN, RAB1A, RAC1, RACK1, RAD1, RAD17, RAD21, RAD51AP1, RAD9A, RAI14, RALGAPA1, RANBP2, RASA2, RASAL2, RBIS, RBL1, RBM14-RBM4, RBM15, RBM34, RBM47, RBM5, RBM7, RBPMS2, RBX1, REC8, RHOG, RIC8A, RIF1, RIOX1, RNF126, RNF146, RNF168, RNF2, RNF8, RNPS1, ROCK1, ROR1, RPL14, RPL28, RPL29, RPL34, RPL36A, RPL9, RPS11, RPS13, RPS14, RPS4Y1, RPS8, RPUSD4, RRP8, RSPH3, RSPRY1, RTKN2, RUMY1, RUNX1T1, RYR3, S100A16, SACK1H, SAE1, SALL2, SAMD1, SAP30, SAP30BP, SCAF11, SCYL1, SDF2, SEC62, SENP2, SERBP1, SERF1A, SERF1B, SERPINB9, SERTAD1, SETDB1, SF1, SF3A2, SFPQ, SGF29, SGK3, SHC1, SHCBP1, SHLD1, SIN3B, SINHCAF, SKP2, SLC11A2, SLC25A33, SLC25A46, SLC30A3, SLC38A10, SLC4A1AP, SLF2, SLTM, SLX1A, SLX1B, SMAD1, SMARCA5, SMARCAL1, SMARCC1, SMCHD1, SMG7, SMN1, SMN2, SMURF2, SNAI1, SNAP29, SND1, SNF8, SNRK, SNRNP40, SNRPB2, SOS1, SOX2, SOX4, SPAG9, SPECC1L, SPEN, SPIN1, SPINT1, SPRR2G, SPRY4, SPTLC2, SRCAP, SREBF1, SREK1IP1, SRGAP2, SRSF11, SRSF6, SSBP3, SSR1, STAG2, STEEP1, STIMATE, STK3, STMND1, STN1, STRADA, STT3B, STX4, STX7, SUB1, SUFU, SUGP1, SUPT20H, SUPT3H, SUPT4H1, SUPT7L, SURF2, SUSD6, SYT14, TACC3, TADA2B, TAF11, TAF3, TAF4, TAF5L, TAF6, TAF9, TATDN2, TBC1D31, TBCC, TCAF1, TCAF2, TCF3, TCF7L1, TCTN1, TCTN2, TERF1, TFAP4, TGDS, TGFBR2, THAP12, THAP2, TICAM2, TIMM10, TIMM17B, TINF2, TLE5, TLN1, TM9SF2, TM9SF3, TMED2, TMEM198, TMEM229B, TMEM258, TMEM68, TMEM81, TMEM86A, TMSB10, TMTC2, TMX2, TNKS2, TNRC6A, TOGARAM1, TOP1, TP53, TP53BP1, TPI1, TPR, TRABD, TRAPPC13, TRAPPC2L, TRAPPC6B, TRIM24, TRIM28, TRIM52, TRIM56, TRIP12, TRIP13, TRIP6, TRIR, TSLIG3A, TSPYL1, TTBK2, TTC23L, TTC3, TTLL10, TUBA1C, TUFM, TULP3, TUT4, TXNDC16, U2SURP, UBA2, UBA3, UBA5, UBE2C, UBE2D3, UBE2E2, UBE2E3, UBE2G2, UBE2L3, UBE2M, UBE2O, UBE2Q1, UBE2R2, UBE2S, UBE3A, UBR5, UFC1, UFL1, UFM1, UHMK1, UHRF1, UNC13B, UNC45A, UQCRC2, USF1, USF2, USP1, USP10, USP15, USP22, USP28, USP3, USP42, USP44, USP48, VEZF1, VGLL3, VIRMA, VPS26A, VPS26C, VPS51, VPS9D1, WDR18, WDR37, WDR48, WDR7, WDR70, WDR82, WDR86, WDR89, WEE1, WNT3A, WNT7A, XKR8, XPC, XPO5, XRCC1, YJU2, YJU2B, YPEL3, ZAR1L, ZBTB2, ZBTB4, ZBTB7B, ZC3H14, ZC3H4, ZC3H7A, ZC3H7B, ZCCHC8, ZDHHC17, ZEB2, ZFAT, ZFC3H1, ZFYVE9, ZIC2, ZMIZ1, ZMYM4, ZNF121, ZNF236, ZNF286A, ZNF296, ZNF43, ZNF444, ZNF460, ZNF462, ZNF532, ZNF608, ZNF644, ZNF655, ZNF710, ZNF740, ZNF787, ZNF90, ZNHIT3, ZNRF3, ZRSR2, ZSCAN10, ZSCAN18, ZWILCH, ZZZ3
Column: media-4.txt--gene
Caption: genome-scale datasets (8 sgRNAs/gene, STAR methods) and 1,845 negative-control sgRNAs (Figure 2A; Figure S3, **Table S4**)

Paper: PMC10055274
